Source: Rummagene, which extracts columns of genes from supplementary tables. Genes are given as human symbols even where the study used another organism, and not in the table's order.

Genes (7): CERT1 IL6 C3 CCL2 PTX3 SGMS1 SGMS2
Column: mmc2.docx-0-Primer_name

Paper: PMC12721041
